Gene lists read by software from the paper's tables and supplementary files (Rummagene). Names were converted to human gene symbols, whatever the organism studied; row order is not kept.

Genes (6): BABAM2 SHMT2 UIMC1 ABRAXAS2 BABAM1 BRCC3
Column: biomolecules-15-01724.nxml-Table_1-Subunit

Genes (5): ABRAXAS1 BRCC3 UIMC1 BABAM2 BABAM1
Column: biomolecules-15-01724.nxml-Table_1-Common_Alias

Genes (9): TNFAIP3 OTUD5 ATXN3 USP18 USP7 STAMBP ZUP1 BAP1 USP14
Column: biomolecules-15-01724.nxml-Table_2-Family

Paper: PMC12731174
